Paper: PMC7782789
Source: Rummagene, which extracts columns of genes from supplementary tables. Genes are given as human symbols even where the study used another organism, and not in the table's order.

Column: 41467_2020_20249_MOESM4_ESM.xlsx-TF_motif_by_cells_A549-Unnamed_0
Caption: was collected from human lung adenocarcinoma-derived A549 cells treated with dexamethasone (DEX) for 0, **1**  Supplementary Data 1
Genes (757): NEUROD2, ZNF282, MYPOP, EGR4, NR1H4, HDX, TAL2, BCL11B, TCF12, TBXT, GCM1, BMAL1, ESRRB, CEBPD, PLAGL1, LMX1B, SRY, SOX30, NR6A1, POU3F2, RFX6, E4F1, SPDEF, ARID5A, PGR, ZKSCAN3, MAFA, TP63, LIN54, ZBTB42, SPIB, HEY1, BACH1, SIX3, SIM2, EOMES, NFATC2, HOXB6, MSX1, IRX3, E2F3, JUNB, NFYB, FIGLA, IRF6, KLF9, RXRG, TLX2, STAT1, TP73, MYBL1, PTF1A, CEBPB, REL, FOXN3, HOXA11, HSF1, TFAP2A, NR1D1, HBP1, TLX1, CXXC1, SCRT2, SOX13, MEOX1, HSFY1, SOX5, HES7, NFIX, CUX2, ZBTB12, RUNX3, EPAS1, HIF1A, ZBTB6, E2F6, CBFB, SNAI3, USF1, FOXK2, MSX2, TWIST2, SP6, MAF, ATOH7, SPZ1, HIVEP1, NPAS4, SIX6, RARB, SOX3, IRX1, ATF3, OLIG1, TCF7L2, MYB, CDC5L, RELB, YBX1, TFAP2B, ZNF274, ATF6B, RHOXF1, SOX12, PBX2, TFE3, ETV5, IRF7, CREM, SREBF1, SP7, TBX21, FOXO6, MYCL, RELA, RFX1, GSC2, THRB, MIXL1, ESR2, PAX8, DLX5, PRDM1, POU2F3, NFKB1, FEZF1, NR4A3, HOXD1, HIVEP3, SP8, GBX1, LHX9, CTCF, ARNT2, CREB3L4, UNCX, PAX5, FOXP1, CENPB, NR1I3, NEUROD6, ZNF333, MLXIPL, NHLH1, SCX, SOX10, HOXC9, MTF1, MAZ, HMX3, FOXP2, HOXB2, KDM2B, TP53, FOXI1, ZNF232, CEBPZ, IRF3, NR2E1, WT1, ZIC5, HMGA2, TCF7L1, MEIS2, CDX1, DMRT1, NHLH2, HNF4A, HIC2, ELF1, E2F1, KLF3, TEAD1, VSX2, HOXD8, ZIC4, TFEC, IRF4, ATF1, SOX9, TCF4, OSR1, HLTF, TEAD3, BMAL2, CREB5, CDX4, POU3F3, CLOCK, HSFY2, MNT, MITF, ENO1, KLF15, HOXC13, MXI1, SIX4, GSX2, POU4F3, EGR2, NFKB2, ZFHX3, ATF7, RFX7, HIVEP2, NR5A1, DPRX, SRF, FOXD4L5, MECP2, CREB3L2, ID1, SPI1, ATF5, SP5, BATF, ID2, NR3C1, YBX3, MESP2, STAT2, HMG20B, AIRE, BHLHE40, FOXK1, FOXH1, FOXA1, YY2, E2F5, EVX1, BARHL1, THRA, TBX15, POU1F1, PRDM4, ARID5B, GATA5, KLF14, HOXB4, NR2E3, HOXA6, ZBED1, EVX2, TCF23, FOXB2, KLF5, GRHL1, NRL, PRDM16, TAL1, RREB1, HOXD10, NANOG, HOXC5, RXRA, USF2, FOXS1, IRF1, SNAI1, HES5, HLF, ZNF35, ZBTB7C, PPARG, E2F2, HIC1, ARID3A, SOX14, ZNF76, TFDP2, VAX1, CREB3L1, ZNF143, THAP12, FOXD4L1, PURA, NPAS3, RUNX2, NR2F2, POU2F2, ETV2, FOXA3, ETS2, ZNF589, OTP, RFX2, HMBOX1, NFYA, ETV3, STAT6, ZKSCAN4, NAIF1, ZBTB4, ZBTB3, PROP1, PAX1, GFI1, HOXB7, ZSCAN4, EMX2, MEF2B, FOXE1, ZBTB18, MZF1, NPAS1, HOXD12, KLF10, FOXI2, PAX7, SOX7, STAT5A, FOXP4, YBX2, RAX2, RFX4, TBR1, TBX4, FEV, POU2F1, NANOGP8, ALX4, SP3, FOXJ2, EBF1, LHX5, MEIS3, FOSL2, FOXF1, BSX, IRF5, HMX2, NR0B1, LEF1, ZBTB1, PRRX2, DMRT2, HOXC6, BBX, FOXD4L3, EHF, BCL6B, ZBTB47, BCL11A, ETV1, NEUROD1, ZNF350, LHX4, FUBP1, TERF2, FOSB, RORA, SOX17, PRRX1, HOXC11, HOXD4, HOXD3, SIM1, NR2C2, FOXG1, ETV4, ONECUT1, HNF1A, POU5F1B, HOMEZ, DLX4, CIC, GLI3, BRCA1, SOHLH2, TCF15, NR5A2, MEF2D, RARA, KLF8, HSF4, PPARA, CPEB1, NEUROG3, FOXB1, CEBPE, SOX2, SMARCC2, PITX3, BCL6, HEY2, RFX8, NR2C1, STAT3, LBX2, ZEB1, HHEX, TBX19, ZNF263, AHRR, MYC, NFIA, NFIB, SOX21, ZBTB33, ISL2, HOXA1, EMX1, SMAD3, HSF2, LHX8, ZHX1, TCFL5, MYBL2, E2F8, PROX1, FERD3L, LHX3, KLF4, OLIG3, HAND1, INSM1, ZNF219, MSC, GBX2, GABPA, ZNF281, TBX3, TET1, ZNF384, HOXC8, FOXF2, JUND, VENTX, HOXC10, SOX1, RORC, E2F7, JDP2, MYF6, ZFY, EN2, ID4, HINFP, DLX6, KLF16, ZNF784, ESRRG, XBP1, TEAD4, NR1H3, DUXA, ONECUT2, NFATC4, NFE2L2, BHLHE23, MAX, SOX15, OTX2, MYOD1, JUN, MYOG, BARHL2, HOXB9, GMEB1, TGIF1, ZBTB7A, FOXD1, TFDP3, SNAI2, POU6F1, ELF4, AP5Z1, POU4F2, NR1D2, E2F4, DUX4, FOSL1, DMRTA2, ZSCAN16, TBX5, HOXA2, TGIF2, TFAP2E, RXRB, NOBOX, FOS, NFYC, SIX1, DBP, MAFK, POU4F1, ZBTB7B, TWIST1, TCF7, OLIG2, ERF, POU3F1, HMGA1, ZNF524, MESP1, GATA3, AR, HES2, THAP1, CREB3, ERG, NR3C2, NFE2L1, FOXD4L6, TFEB, EGR1, SMAD4, PAX6, HOXA7, MNX1, FOXM1, BATF3, MEIS1, ETS1, HOXB8, TFAP2D, MGA, CREB3L3, HOXB1, GLI1, GATA4, PKNOX1, FOXO3, NR1H2, HESX1, ONECUT3, EGR3, ID3, STAT5B, NR4A2, GFI1B, NR4A1, NEUROG1, CUX1, PITX2, CTCFL, FOXL1, GSX1, NFAT5, HOXD13, TBPL2, MECOM, KMT2A, ZNF75D, PPARD, DNMT1, ZNF652, HOXA5, ARX, NFIL3, GLIS2, MLXIP, ALX3, SOX8, MAFF, PAX3, ZFX, GSC, HNF1B, DRGX, IRX2, HMX1, NR1I2, POU3F4, SIX5, FOXQ1, KLF1, ELF2, ARID3B, YY1, OTX1, SMAD1, ZNF740, RAX, DMRT3, GATA2, MAFG, ATOH8, IRF2, TFCP2, IRF8, FEZF2, NPAS2, POU5F1, NFE2, FOXJ3, ZNF683, FLI1, MLX, FOXA2, NFATC1, FOXD4, TBP, HOXA13, BHLHE41, PBX1, ELF5, ZIC1, GMEB2, HES1, ZIC3, FOXD3, HOXD9, TCF21, OSR2, HOXB5, DLX3, FOXP3, STAT4, HOXB3, ZSCAN10, TBX20, TBX2, ZBTB49, ASCL2, ZNF202, MYCN, KLF7, HLX, TLX3, SP2, IRF9, SOX18, TGIF2LY, HNF4G, ZNF410, CREB1, NR2F1, VAX2, DDIT3, MEOX2, ESRRA, ESX1, IRX5, MAFB, MBD2, GATA1, ALX1, MEF2A, KLF13, LHX1, SP4, PAX9, SMARCC1, CEBPG, DLX2, FOXD2, NOTO, PHOX2A, EN1, TFDP1, ARID2, VSX1, IRX4, CEBPA, ISX, TGIF2LX, ARNT, HOXC12, ZNF32, CRX, GLI2, CDX2, BARX2, PITX1, ZNF691, GCM2, ELK1, SREBF2, ZNF75A, DMBX1, PBX3, TFAP4, TBX1, HES4, ELK4, FOXC2, SOX4, PAX4, ETV7, ESR1, ELK3, HOXA9, RFX5, LBX1, NEUROG2, FOXO4, FOXC1, ZIC2, FOXO1, RUNX1, SOX11, HOXB13, PLAG1, TBX10, MYRF, BARX1, LHX6, LMX1A, IRX6, SHOX, GLIS1, PHOX2B, DBX2, SP1, SPIC, GATA6, ETV6, ARID3C, HEYL, ZKSCAN1, OVOL1, PAX2, SHOX2, PKNOX2, ZFHX2, FOXE3, NKX1-2, BPTF, LCOR, ZNF713, NFATC3, LHX2, ISL1, REST, VDR, ATF6, ATF4, RARG, KLF6, RBPJ, GLIS3, ZNF148, POU6F2, NR2F6, HOXD11, MEF2C, RFX3, BHLHE22, SIX2, AHR, TFAP2C, LYL1, PDX1, ZNF423, SCRT1, VTN, NEUROD4, ELF3, SMAD2, NRF1, DLX1, SP9, TEF, HAND2, BHLHA15, TCF3
